Paper: PMC7029606
Source: Rummagene, which extracts columns of genes from supplementary tables. Genes are given as human symbols even where the study used another organism, and not in the table's order.

Column: 13059_2020_1945_MOESM1_ESM.docx-0-CITE-seq
Caption: The approximately linear spliced RNA/protein phase plots (Additional file **1**)  Additional file 1. Supplementary Information for “Protein velocity and acceleration from single-cell multiomics experiments.” Supplementary note describing the theory and implementation of protein velocity, and including supplementary figures
Genes (7): ITGAX, CD14, CD3D, CD8A, CD2, FCGR3A, CD19

Column: 13059_2020_1945_MOESM1_ESM.docx-0-REAP-seq
Genes (16): ITGAM, CD8A, HLA-DRA, CD19, CD27, ICOS, CD40, PDCD1, CD28, CD3D, CD9, PTPRC, CD8B, MS4A1, IL7R, CD14

Column: 13059_2020_1945_MOESM1_ESM.docx-0-ECCITE-seq_ctrl
Genes (11): CD28, CD27, CD8A, CD3E, SELL, CD5, CD2, CD7, HLA-DRA, ITGAX, IL7R

Column: 13059_2020_1945_MOESM1_ESM.docx-0-ECCITE-seq_CTCL
Genes (12): CD4, CD7, CD8A, HLA-DRA, HLA-A, CD28, DPP4, CD2, SELL, CD5, CD3E, IL7R

Column: 13059_2020_1945_MOESM1_ESM.docx-0-10X_1k
Genes (7): TIGIT, CD19, CD14, CD8A, IL2RA, IL7R, CD3D

Column: 13059_2020_1945_MOESM1_ESM.docx-0-10X_10k
Genes (8): NCAM1, CD8A, IL2RA, CD14, CD3D, IL7R, CD19, TIGIT
